Gene lists read by software from the paper's tables and supplementary files (Rummagene). Names were converted to human gene symbols, whatever the organism studied; row order is not kept.

Genes (6): GCLM, GSTA1, GSTM2, HMOX1, NQO1, TXNRD1
Column: 41419_2020_2961_MOESM10_ESM.docx-0-Target
Caption: supplementary table

Paper: PMC7502081
